Gene lists read by software from the paper's tables and supplementary files (Rummagene). Names were converted to human gene symbols, whatever the organism studied; row order is not kept.

Genes (1123): RPL4, AGO2, RBMXL1, PTPRC, MRPS22, TARDBP, TOP1, SMARCD2, ZC3H4, RPUSD3, ILF2, NPM3, AEBP2, SAFB, SRPK1, PRPF31, UQCC2, MRPL48, RTCB, MYEF2, ZC3H11A, RAP1B, RPS25, HNRNPC, HSP90AB1, POGZ, MRPS33, EHD1, HNRNPH3, PTCD3, H2AC1, PHAX, NACA, MRPL46, RPS13, RBM3, CHERP, POLR2L, SSRP1, MRPL38, ZC3H10, FYTTD1, NOB1, PABPC1, HMGB1, CAPZA2, MRTO4, UTP15, SRSF10, RPN2, DDX49, DNTTIP2, EIF3L, DNAJC10, UTP4, LYAR, MRPS5, POLR2B, EIF5A, LMNA, EIF2S1, RCN2, PRPF40A, DDX24, HMGA1, HIC2, ELOC, FXR2, MATR3, KRR1, SEH1L, MRPS12, MRPL27, MOGS, RARS2, KRI1, PHB2, H1-1, CDKN2AIP, UTP20, RAVER1, SREK1, G3BP2, USP10, KAT7, MRPL53, TUBA4A, EIF4A3, ZNF22, SRFBP1, PRPF19, CKAP4, UBAP2L, DEK, RAE1, RPL36A, RBM10, EIF3M, MCM3, U2AF1, PWP2, YTHDC1, RBM27, EIF4G1, MRPS17, PYHIN1, MRPL2, SF3B2, PRPF4, BUD31, RFC3, PCCA, CMAS, RRP15, BAZ1B, RARS1, FUBP3, YTHDC2, RAB5C, RPS29, FERMT3, ORC3, RNPS1, DNAJA1, KRAS, ISG20L2, RUVBL2, JUNB, RAB11A, WDR55, DDX46, RAG1, RNF213, CYFIP2, H1-2, ADAR, DMAP1, H3C2, MTHFD1L, ZFR, NOP14, MRPS34, PRPF8, PARP1, CCAR1, MRPS28, TOP2B, SUZ12, RPL27A, MRPS25, VWA8, ABI1, SF3A1, LMNB1, SDAD1, MTIF3, SBNO1, DRG1, PRDX4, MRPL10, H2AC20, MACF1, GTF3C1, POP1, CTSB, RCL1, IGF2BP3, ZNF800, ENDOG, BYSL, GIGYF2, ASCC3, RBM6, DDOST, SRRM2, PPP1CB, MRPL1, LSM14B, DPF2, SRP54, RPL32, METTL17, NCBP2, PATZ1, PUM2, RPS3A, USF2, MRPS11, HNRNPA0, PCMT1, NAA40, GNAI2, MRPS7, RBMX2, BAZ2A, DDX47, DDX1, AIFM1, NOC2L, SRSF4, SHANK1, EXOSC6, U2AF2, ILF3, EIF3H, ATP5IF1, CCDC59, CLPB, TCERG1, EXOSC3, GLYR1, RAB18, DNMT1, RPL21, SDCBP, BRIX1, GCAT, LAS1L, HSPD1, GTF2E2, HNRNPF, H2AZ2, SLC25A4, UBAP2, TSLIG3A, NOL10, GNL2, ERI1, PKM, BTF3, RFC1, MRPS14, SREK1IP1, LENG8, RRS1, MRPL41, DDX41, PCNA, PES1, TUBB, SRSF6, RPS28, PPP1R10, CHD1, SMARCA4, MICU2, DPY30, PUM3, EED, RACK1, BCLAF1, SRP9, RPL13A, NOP2, SCAF1, EEFSEC, EIF3C, RPS14, SQSTM1, EIF3G, RPL39, LARP7, DAZAP1, PCID2, TRA2B, RPL10A, USP7, MRPL51, RSAD2, ERH, ACTA1, ATF3, CCDC137, RPS19BP1, PRR3, MBD2, RPL10, RRP8, MRPL35, GNB1, POLR2I, GBP5, CTSA, ING5, PHF6, HADHB, S100A4, RPL23A, SRRT, LBR, NOL7, SLC25A22, LRP1, PUSL1, DNAJB11, MRPL11, MT-CO2, TSR1, RPS12, MRPL18, YTHDF3, MTERF4, ZNF512, HNRNPUL2, BRPF1, ABCF2, ATP5MF, DUS3L, APOBEC1, RTCA, RSBN1L, WDR75, CSNK2A1, XRN2, RPS7, RRP12, ATP6V1H, SF3A2, TOMM22, SNX9, SLC25A12, HNRNPLL, DHX37, ZBTB11, EHMT1, RPL38, LGALS3, GTPBP4, KPNB1, PRKRA, ZC3H15, NPM1, LSM11, ARRB2, SF3B4, DDX3X, STAT1, GPATCH4, POLR2E, SMNDC1, RPL14, ATP2A2, THOC2, ZNF385A, PUF60, DHX58, RPS4X, CCDC12, DDX55, MRPL58, DDX54, RPL28, RPL13, BRD2, EPRS1, DDX23, SDHB, ESYT1, MRPL57, TFAM, MRPS9, SYNCRIP, NOC4L, HSPA9, SP100, EXOSC10, RAD21, TCOF1, SF3B1, LSM2, RPS3, SNRPG, INCENP, MRPL20, RPL5, ACACB, PCBP1, HNRNPUL1, TENT2, PTBP3, MRPS30, RPL18A, RPS15, NAT10, PICALM, ARGLU1, NXF1, MRPL16, HSD17B12, EIF3D, IK, PRRC2C, SRPRA, ZRSR2, FOS, FADS1, ATAD5, EXOSC4, RCC1, SNRPF, HMG20A, DDX10, SF3A3, TERF2, ECSIT, DHX36, FECH, HMGCL, SPIN1, MAP7D1, GADD45GIP1, BCKDK, MTDH, SERBP1, WDR43, MCCC2, RBM14, MRPL15, BAX, GAR1, RBBP7, N4BP2L1, H1-4, YEATS4, SNRPB, SNRPC, WDR5, KHSRP, POLR1H, BMS1, DDX39B, CMSS1, AP2A2, TRAP1, HNRNPD, RBFA, SDF2L1, PPP2R1A, MRPL44, CFL1, RBM42, SLTM, RPL34, RSBN1, RPS2, MRPS18A, MAK16, HNRNPA3, AHNAK, SLC25A5, SRSF3, MRPS31, IFIT1, ACTR5, AP2B1, RPL19, H4C1, MKI67, UTP23, PBRM1, NSF, CDK9, G3BP1, RPF1, RSL24D1, DCAF13, TBC1D2B, HNRNPA1, MRPL14, FBXO11, CBR1, POLR2A, RNMT, LUC7L2, HSPA14, HYOU1, NOP16, CANX, RPL6, TRMT10C, HNRNPU, MAGOH, PYM1, SNRPD1, MRPL30, RPS11, CSRP1, SUCLG2, CLK3, MOCS3, SNRPA1, ACTL6A, NOL12, NSD2, NOP9, MRPL32, ELOA, GNL3, RBM7, ATP5PO, RHOT2, ANXA2, GRWD1, ABCF1, PLEC, WASF2, PREX1, POR, EIF6, FNBP4, RCC1L, CHTOP, SMU1, SMARCC1, RPP38, MRPL55, MRPL23, CAMK2G, PA2G4, EIF2S2, RPS24, UHRF1, MTA2, LSM5, MRPL4, UPF1, EIF4B, ATP5F1C, SF3B3, RPS16, PARL, CHD3, TDRD3, SAP18, PLCG2, DDX19A, FLNA, ABI3, TBL3, RBM47, LRRC59, BCKDHA, DDX3Y, PRDX1, MRPS6, RIOX2, NGDN, INTS5, NDUFS3, CHAMP1, MRPS10, SGPL1, CYFIP1, SSB, RPL7L1, WDR26, RPS27A, MYO5A, NSUN2, POLR2C, HNRNPL, POLR1E, PWP1, UTP18, PRPF38B, POLDIP3, DHX30, PTPN6, SUCLG1, TRIP12, MRPS15, DDX51, SRP19, RPL7A, SIRT7, RAP2C, VRK2, PDCD7, RBBP4, SLIRP, SSR4, NOP53, MRPL43, POLR1B, MRPL19, SRPK2, LUC7L3, TMPO, HELLS, PIP5K1A, ANKRD17, MRPS21, DDX18, TRMT1L, MCAT, SNRPB2, RBM8A, STRAP, CBX3, TOE1, HNRNPM, EHD4, DOCK2, MRPS35, MORF4L1, PPAN, PRPF38A, DHX9, MRPS27, ACACA, STRBP, EP300, RPL27, PDIA3, RAC2, MSR1, DDX56, RPN1, PTGS2, RPS17, METAP1, ZSCAN26, RIOX1, RAB31, MRPL52, EHMT2, MTA3, SMC2, ASPH, RPL8, TAOK3, ASH2L, CDCA8, RPL30, RDX, SIN3A, ZNF326, CREM, H1-3, PLOD1, MYOF, ACAT1, SNRPE, ACAD9, MYBBP1A, RPL37, DHX33, EGR1, SNRNP70, TIMM13, TAMM41, RPS20, UTP25, FUBP1, MRPS26, CAPZB, MRPL28, H1-0, DNAJC2, COPA, NOP56, SMCHD1, LGALS3BP, MRPL50, ZNF706, TAF15, RPL26, RRP9, PTBP1, SRSF11, NHP2, RBM34, TRMT2A, RAB10, RNPC3, POLR1G, RPL22, MUS81, UFL1, MRPS23, ZNHIT6, PRDX5, FARSB, USP16, KBTBD11, RHOG, IRGM, RPS19, TSLIG3B, NXT1, SMARCA5, YARS2, GZF1, CSDE1, RPL22L1, NIP7, LPL, MAZ, PRPF6, RPL7, NKRF, SNRNP200, SNRNP48, BUB3, HARS2, ZC3HAV1, HSP90B1, WDR12, LIAS, BAP1, ABT1, C1orf35, NOC3L, FXR1, ZMAT3, SNU13, HP1BP3, SRSF7, STAU1, AURKB, HDLBP, ZNF593, NSUN5, FIP1L1, ZFP62, COXFA4, ZCRB1, AP2M1, DDX39A, SNRNP40, EXOSC5, SRRM1, H3-3A, NUP205, RBM28, SP140, DDX5, HNRNPH2, PDK1, BOP1, ATP5PD, SCAF11, POLR1C, CLTC, WDR46, NIFK, XRN1, RFC4, DGKZ, ATXN2L, RBBP6, GATAD2B, DDX17, RALY, CORO1A, IARS1, TUBA1C, SNRPD3, RPF2, IDH3B, MACROH2A1, AP2A1, OAS3, UGGT1, MRPL33, XPNPEP3, RBM45, TUFM, HNRNPR, DDX52, LARP4B, DDX31, RPS6, DNAJA2, MBD3, PAK1IP1, YTHDF2, SRBD1, CTCF, DIMT1, MRPL17, SAMHD1, HNRNPAB, PDS5A, FRG1, NOL6, MRPL13, MTO1, PCCB, PSIP1, TUBB4B, RPL24, LUC7L, FARSA, EIF2AK2, ALYREF, LSM14A, HEXIM1, RPS10, STAU2, SRP72, TRAM1, H1-5, MEAF6, MRPL47, RPL35, UTP14A, CCNT1, ACTR3, TEFM, HMGA2, SMC1A, PDIA6, CEBPZ, LARP1, ZCCHC8, RAN, YBX1, RPL35A, RPP30, NOP58, RPUSD4, SNRPA, GEMIN5, SARNP, NMT1, FTSJ3, ZNF771, RBMX, ELAVL1, ISG15, VIM, RPS9, NSA2, DHX8, CCDC86, SRSF2, FBXL4, FUS, RUVBL1, HNRNPA2B1, SNRPD2, DAP3, DDX42, PTCD1, PRKCD, RPL17, BCAS2, TUBB2B, GTF3C3, PGAM5, ACAD8, CCT2, ZBTB7A, PDCD11, KIF2C, HCFC1, MRPL12, SRSF9, U2SURP, SCAF4, SLX9, TOP2A, RPP25L, RANBP2, UTP11, REXO4, MRPL9, ECHS1, RPLP1, ZC3H7A, NOL9, RRBP1, AEN, DGCR8, COLGALT1, SLK, MCCC1, IKZF1, RBM39, GRSF1, WDR3, NUP42, MEPCE, ESF1, PPP2R2A, RPL9, IMP3, UBTF, H2AC21, PLRG1, EWSR1, IMP4, PHF11, RRAS2, PABPN1, MBNL1, DDX27, YBX3, TIMM50, MRM1, RPS23, DDX50, ATP5F1B, EP400, MYL12A, NOLC1, TRIM28, NAP1L1, NUCLEOLIN, SF3B6, NFXL1, MYO1F, TRIM25, TMX3, HNRNPH1, AATF, THRAP3, MRPL34, ATP5F1A, RAB14, MRPL37, ZFP36, SLFN5, RAB5A, EMG1, RPL3, DDX6, RPLP0, NUP133, SHMT2, MAP3K20, SND1, ACOD1, MRPL21, CEBPB, BAZ1A, DKC1, RPS27, MRPL40, GTF3C2, WBP11, MRPL49, PABPC4, THUMPD1, MRPL42, WDR82, CUTA, WDR18, PPP1CC, IGF2BP2, EFTUD2, ATP1A1, EEF1A1, EPB41, GTPBP1, MRM3, MOV10, WDR36, SPCS2, TFRC, VAPA, RPS26, RPSA, SFPQ, ABCE1, PCBP2, SAP130, MRPL45, CHD4, HSPA5, PRDX3, HSPA8, MRPL3, COLEC12, STK10, SRP14, TRA2A, EEF1G, RPS8, ALDH18A1, ZFP91, CPSF6, FAU, RAB8A, MRPL22, ORC2, ODF2L, LLPH, RPLP2, WIZ, FNDC3A, HNRNPDL, RPS21, TFB1M, KHDRBS1, YARS1, MRPL39, FBL, RPL29, LSM8, CCAR2, RRP36, BRD1, DHX15, IDH3G, SLC25A3, UTP3, MRPS2, TOR1AIP1, HSD17B10, PUS1, RPS15A, RAB2B, MPHOSPH10, EIF3E, RBM19, CLTB, HADHA, IQGAP1, SDHA, NVL, RRP1B, SRP68, OASL, BBX, CALM1, CTSZ, LRWD1, OSBPL8, EEF2, DDX28, POLR1A, RPL31, DDX21, DHX57, COX5A, ZNF638, RPL37A, LRPPRC, SSR1, MTREX, MCM5, RBPJ, RPL36, NONO, RPS5, FAM120A, COPB2, EIF3I, HELZ2, PRPF3, MRPL24, KNOP1, PNO1, CASC3, HEATR1, QKI, LTV1, HDAC2, SURF6, PRP4K, NOL11, PAF1, PDK3, GAPDH, LARP4, PINX1, C1QBP, RCC2, RRP7A, XXYLT1, EIF2A, ACTB, PSPC1, EBNA1BP2, CELF2, SP110, LIMS1, CDC5L, ZCCHC9, MRPL54, MRPS18B, NUFIP2, RFC2, ZC3H18, RAB7A, SF1, CAPRIN1, RPL12, MORF4L2, SART1, DAXX, TIAL1, PURB, NUBPL, PPIG, RPL18, BLM, LSM3, NGRN, SRSF1, RPL23, HNRNPK, MRPS16, NARS1, EIF4A1, ALDH2, PRDX2, SRSF5, RSL1D1, FNDC3B, PURA, NUMA1, S100A10, MTPAP, GNL3L, KIF2A, ARHGEF2, NLE1, TRIM56, ALKBH5, MSH6
Column: mmc2.xlsx-ST1B-G9a_Interactor_ET_macrophages

Genes (612): NUP133, PRIM1, XPNPEP1, VWA5A, MARK2, COMMD2, YARS2, LMAN1, RPS8, TBC1D9B, ANPEP, ZC3H4, RPS27, NUP50, NOL7, RC3H1, STEAP3, XTBD1, SURF2, POP1, MRPS7, KPNA6, TMEM33, ACAD9, GTF2F1, FXN, STARD3NL, CALML3, C11orf68, RAB27A, ATP6AP1, GDI2, SEH1L, RRP36, COLEC12, AKR7A2, POLR1A, CIAO2B, RPS12, FKBP11, PUS7L, PARN, NAXD, DIP2C, ZC3H14, MON1B, COX7A2, ANKMY2, RPS7, VDAC2, PRAF2, RPS13, COX4I1, HCFC2, TXNRD2, WDR11, REL, CKAP5, PTEN, MDH2, REXO2, STXBP2, RPS27L, MTTP, PSAT1, KNTC1, NPLOC4, COX20, CLUH, GLS, LLGL1, ARFGEF1, TFEB, RAB7B, MAPK1, PLEKHO2, AFG2A, POP7, RAB6A, RAP1A, BCKDHB, EED, TPP1, MGA, RPS17, SLC30A6, DNMT3A, WDR1, TIMM8B, ERBIN, ATF1, RPL35A, PLEKHA2, PPP2R1B, LSM2, GOLGA1, CTSF, PCK2, IGF2BP3, DNAJC10, RANBP3L, YIF1A, RNGTT, PPFIA1, LTA4H, CEP131, SACS, BRAP, IBTK, SUN1, G3BP1, NMNAT1, MYG1, NFYC, ZWILCH, PEX16, TPK1, COPA, NVL, TERF2IP, TMED4, NUP107, RPS3A, NUP43, HYI, SLU7, CHP1, CTSB, EDC3, PITPNB, ABCB8, CWC22, PHAX, ACYP1, SIGMAR1, RHEB, NDUFAF1, TRIP13, NQO2, UBAP2, DHX36, MID1IP1, STK38L, POC5, COMMD8, MRPS27, NDUFAB1, REEP4, TOM1L1, XPO4, CETN2, GOLIM4, CEP41, ZYG11B, ANP32E, EIF3A, ERCC2, TFRC, RAP1B, LXN, NMD3, RPS27A, DIS3, CD33, TBL1XR1, RPS25, DNAAF10, MIA3, COG3, RAD23B, FAF1, BAG6, LLPH, AKAP7, ERP29, RPS16, UCHL3, DHDH, PPP6R3, IBA57, INPPL1, USP24, NSF, TIMM10, NOL4L, TRAPPC4, NCOR1, POLD4, ADAM15, MYO10, RPS29, MGST3, TXNL4A, FYTTD1, WIZ, DGKH, PEF1, ZNF706, NCF1, MTMR14, RPS5, EIF3D, RAB18, STT3A, CFL2, EXOC5, MALT1, MAT2A, CHMP7, DDA1, GCAT, RARS1, VCPKMT, EIF3G, NUP85, CCDC50, PABPC1, PLOD1, NEU3, CCDC71L, RALBP1, IPO11, MRPS30, LPCAT4, RABAC1, GAR1, MT-ATP6, TERF2, STAT5B, CHD2, ATP11C, EIF3K, TLR4, LAPTM5, TUBGCP2, YBX1, TBL2, ABHD11, GRN, BICD2, BYSL, AP2S1, POLR1F, COMMD5, KCNAB2, RPS14, SMAD2, NKAP, FANCD2, ARHGAP45, SERINC3, ETF1, CASP7, CMTM7, CSNK2A2, EXOC6B, XPO7, GGTA1, ACOT9, POLB, IDH3A, RPS11, SCARB2, RPS10, ITGAL, TMEM87A, IRAG2, BCL10, NUCLEOLIN, UBR3, ALDH7A1, EXOSC4, STAT1, TOE1, TRIP4, RSF1, NUP153, CLIC1, GK, IGF2R, PMPCA, IPO7, UQCRQ, MRM3, PLAA, TAX1BP3, RPS28, ATG5, ZFPL1, FTSJ1, ACOT8, PA2G4, ASAP1, AP2B1, CAMKK2, ASXL2, DPH2, RPS15, SLC39A14, DDX20, RPS19BP1, DNAJB12, IL18, URB1, EIF3C, LRCH1, EIF3E, ITPR2, SNX4, QRSL1, TTC23L, SCAP, HDHD3, HACL2, FXR1, RUFY2, PIGQ, MRPL14, EIF3B, KIF1C, MRPL58, PRKCI, IARS1, TRIM24, S100A6, TSPAN4, TAPBPL, CSAD, RPS3, DNMBP, PTGR2, CDK2AP1, MYO1G, VAT1, RIOK3, SIGLEC1, HEATR5B, MYH14, CRK, PRKD3, ATP2A3, ASCC2, KIF5A, STK10, MFF, CANT1, PSMD7, INTS12, CC2D1B, FADS1, CNIH4, RPRD2, CMTR1, VAMP7, NUP210, FMNL3, ACSL1, ANKRD16, NLRX1, CUL1, CAPG, DCAF6, VDAC1, BST2, SPTBN1, BAG5, DCK, EBF2, THRAP3, DMAC2, TMEM209, RAD54L2, MOCS3, RAD23A, RNF40, RAB5B, FASTKD2, CASP2, EIF3F, SNF8, IL16, HNRNPD, ANKH, SLTM, SBF2, SNAPIN, PWP1, TTC1, GINS4, MYO1D, EIF2AK4, LARP4B, NDC1, RERE, NLRP3, TNPO1, CISD2, TPP2, TEX30, GNG2, TBC1D13, RAB12, COX7C, SLC9A1, RBSN, PRDX4, HNRNPUL1, RPN1, TRIM56, BAG3, RPS18, EXOC4, EIF3H, RAI14, COPE, DCAF8, PPIA, ZC3H15, SUMF1, AASDHPPT, UBE3A, RTTN, STAT2, DCTN1, PTCD2, RUFY3, SEPHS2, MAU2, PDCD2L, TFIP11, PPP1R21, COMMD9, RTN3, TGFB1, NFKB2, SPCS1, NUTF2, OGT, EIF4E, VMP1, HMOX1, TRAF7, BRI3, SMG6, TM7SF3, UBR4, RNF2, CSNK2A1, MEN1, MADD, STT3B, NFIX, FAM234A, LANCL2, RRP9, ALDH16A1, NDUFAF2, AARSD1, MOSPD2, ALDH5A1, MSH2, ZNF593, LETMD1, FLI1, DCPS, PCM1, GPD2, TRAF6, COPG1, ATP6V0D1, TMSB4X, SLC30A7, YIPF5, KPNA3, CLINT1, EIF1B, TRMT1L, HMGA2, USP5, DNAJB6, P4HA1, MRPS12, YEATS4, CREBBP, ITGAM, ERCC6, TIGAR, TBCK, EDEM2, BRD1, YME1L1, PIGB, CD80, ECPAS, FOSL2, GOLGA2, PDIA6, CYB5R1, EXOG, SUB1, EOGT, P4HB, INTS3, MAN2B1, PDIA5, ELP6, ELOVL1, RPS4X, ITGA5, DDX56, STOM, ATP6V1A, PHB1, EIF3L, ATL3, CSGALNACT2, CNPY3, PLIN3, ELP1, GIGYF1, TNFSF9, UGDH, INTS6L, MARF1, SPTLC1, UBR7, B4GALT7, RPS2, MAPKAP1, TOPBP1, MAPK7, DBT, PSMC3, BZW1, SLC17A5, LMNA, WDR33, TXNDC17, PDIA3, IMPDH1, LMBRD1, PLA2G4A, SRP68, EXOSC2, HEATR1, AGFG2, RPS26, ORMDL2, UNKL, SCEL, UTP18, CDK5RAP1, DYNC1I1, PRDX3, RPS24, HSD17B12, TOR1A, UPRT, TFB2M, RDH12, CASK, VPS37C, INTS8, HSPA14, GRHPR, LGALS1, KPNA2, IRAK3, GSN, CASP8, RFNG, TOLLIP, SLC19A2, TBC1D23, DAB2, NOC4L, P3H1, KDSR, NDUFB8, PSMD8, CDK19, RBM8A, BRD3, IMP3, FASTKD5, RPS20, EIF4B, DNAJC5, RAB14, FHIP2A, ADCK5, YTHDC1, HNRNPA2B1, GOPC, GNAS, BASP1, MPEG1, NUP205, ULK3, ITPA, UBAP1, IRF5, DDX1, EXOSC10, CHTOP, EXOC3, ACIN1, SQOR, AKT1S1, UBE2Z, XPNPEP3, HK2
Column: mmc2.xlsx-ST1C-GENE_NAMES

Genes (574): P4HB, CDH2, C1S, RPL30, TKT, TUBB8, TFPI, SPATA31H1, CAPNS1, NELL2, PSMB5, RPS27A, EIF4A1, FAM3C, ENO1, SPARC, H2BC15, CNBP, FGA, HPX, CHST3, VCAN, PRMT1, TPM3, APOH, GGH, LDHB, APOC3, LCN2, SH3BGRL3, PPIB, ACTG1, PLSCR5, EPDR1, FDPS, EEF1B2, FGG, QPCT, NCAPD2, CREG1, GNS, UBE2NL, COL12A1, RPL19, ADH5, STC2, CFL2, CLIC1, COMP, TPI1, RPLP1, S100A6, YWHAE, SYNCRIP, TIMP2, ALDOA, PGD, PSMC3, PCOLCE, ACLY, LGALS1, AGRN, ATP6AP2, IGFBP1, RNASE4, SMOC1, VTN, SERPINC1, RACK1, PPIA, GNPTG, DKK1, LTF, SDF4, GSTP1, COL11A1, BASP1, CALM2, PSME1, PPIE, ACTB, FERMT3, RPS28, LAMA5, COL1A1, TXNDC5, GSTA5, MRC2, DNASE2, TMSB10, BUB1, CDH6, CTSZ, PSAP, CSE1L, PRDX2, PLXDC2, TUBB, GSR, FTH1, AKR1C2, BOLA2B, TGM2, AKR1D1, CCN2, PDIA3, HPRT1, GSTO1, TGFBI, PDGFD, CLTC, MYH9, ARF1, NPM1, STMN1, OIT3, CBX3, CCN5, PDGFRL, TXNDC17, PTGES3, EFEMP1, PLTP, NARS1, SLPI, CNTN1, GALNT2, FN1, S100A11, SVEP1, PPP2R1A, EIF1, UCHL1, DPYS, SPP1, CLU, GCLM, GLA, APOM, ENPP2, FAM53C, G6PD, FLNA, CALD1, TFRC, RAB11A, DKK3, PFN2, NOTCH1, CALR, PRSS23, PER3, GDI1, MMP7, PLOD2, CTSC, COL6A3, HSPA6, HMGB2, PSME2, NBL1, CXCL1, PCSK9, C8B, LTA4H, MAT2A, B4GAT1, CXCL5, FLNB, HNRNPH1, GALNT1, PFN1, CASS4, CTSA, LIPA, IPO7, ZNF77, FASN, FGB, ADM, HEXA, COL5A2, EEF1A1, COL21A1, MAN2B1, ITM2B, COL18A1, TGFBR3, CFD, GRN, IDH1, BHMT, HINT1, ATRN, C6, PSMA7, TUBA4A, GM2A, ANXA2, NUCB2, TALDO1, PRG4, RGN, PLXNB2, EZR, HSPG2, CYCS, ACTA1, DNAH14, NID1, APP, ALCAM, CST1, CBR1, FKBP4, ANKRD36C, FKBP3, TMSB4X, PPA1, PDIA4, HNRNPD, TUBA1B, LDHA, CFH, IGFBP6, AKR1B10, GALK1, CRIP1, TG, PROS1, YWHAZ, HDGF, NUTF2, PRKCSH, SERPINH1, IGFALS, ELOB, PDK3, FSTL3, PLBD2, PAFAH1B3, TUBB3, IGFBP4, CD109, SPP2, CST3, MUC5B, EFEMP2, DYNLL2, CACYBP, THBS1, ACO1, ACE2, UBE2L3, EGFR, PGK1, GLO1, MST1, AARS1, NME1-NME2, PARK7, IL1RAP, CORO1C, RBM3, BMP1, CALU, HNRNPAB, BLVRB, KRTDAP, PLOD1, VNN2, ACTN4, ALDOB, HEXB, XPO1, COL6A1, AHSA1, LMAN2, PEBP1, SERBP1, HPD, DSTN, AGA, C3, EFNA1, HSPA5, CLEC11A, MINPP1, PDXK, STC1, ART4, QSOX1, CANX, ALDH3A1, AKR1C3, HGFAC, CUTA, PNP, UGDH, CTSD, HSP90AA1, CARHSP1, SLC15A2, DBI, CSTB, VWF, PSMB1, VCP, ANP32A, MASP1, ARHGAP26, TRIOBP, LTBP3, NCAM1, FABP1, CAPZA2, ACTN1, KYNU, PDCD5, GPX1, RNPEP, SERPINB6, KRT18, HSPA8, NAXE, NOTCH3, S100A4, ADK, COL10A1, YWHAQ, TBCB, NUCLEOLIN, RANBP1, BANF1, OLFML3, HNRNPA2B1, MDH2, COL2A1, NID2, F10, APEX1, YWHAG, HNRNPL, FBLN1, NOTCH2, PPT1, RARRES1, DPYSL2, SERPINI1, H2AC11, HSPA2, NPC2, VCL, RPLP2, IGF2, HSPA1B, WDR1, CTSB, OGN, COL5A1, AGR2, EEF1D, F11, TGFB1, PYGB, FSTL1, H4C1, ITGB1, IGFBP3, PSMA1, PAICS, PA2G4, KATNAL2, TUBB4B, HTRA1, STIP1, RAN, LAMB1, SFN, GCNT3, B4GALT5, PCBP2, RHOBTB3, AKR1B1, MATN3, AHCY, TAGLN2, NRP2, UGP2, THBS4, LAMC1, MIF, RPS3A, PLS3, NPEPPS, PGM1, PSMA3, NNMT, OMD, ANXA1, LRP1, TLN1, CAP1, PCNA, B2M, KPNB1, SOD1, YWHAB, FABP5, PSMA5, MTHFD2, ASS1, ASAH1, MAPRE2, PCSK1N, RPL5, MT1X, PROCR, LGALS3BP, PTBP1, IL6ST, TXNRD1, INSL4, ADAM9, PRDX4, NME1, LTBP4, CLIC4, PFKP, TUBA1A, NEU1, PSAT1, TPM4, SERPINB1, CDH13, RPS8, HSPA13, ST13, ALDH1A1, RPS5, CCT2, DDX39B, PHGDH, LASP1, GANAB, ANG, SAE1, LCAT, PTGR1, PCYOX1, GSTA2, RPLP0, ENO3, TXN, RCN1, F13A1, ADAMTS13, CDH11, IGFBP7, HSP90AB1, VIM, EIF5A, B4GALT1, MFAP4, MYL6, AOC3, B4GALT4, CADM1, CLSTN1, NAP1L1, SPARCL1, CACNA2D1, CBLN4, GLRX3, TPT1, PRCP, DEPP1, CTSL, GDI2, RPS12, SERPINE1, TIMP1, HABP2, PKM, PDIA6, CKM, F9, RCN3, IGFBP2, PPP2CA, GPI, GLB1, LOXL2, CD44, ARG1, PRDX1, SET, GAPDH, EEF2, MAN2A1, MDH1, RPSA, TARS1, SIAE, NRP1, PSMA2, CHGB, UBE2N, SDCBP, NUCB1, COTL1, PEPD, DAG1, HNRNPA1, CCT3, NTS, FAP, CCT8, COL7A1, CFL1, HSP90B1, SSB, ARL3, PSMA6, CSRP1, ADAM10, COL9A1, CILP2, FSCN1, RBP4, VNN1, YBX1, NQO1, NEO1, C5, IGF2R, PRDX6, SLC25A5, MYOD1, UBE2I, RPL12, RBM38, MSN, CCT7, APOB, GOLM1, RPS2, C4A, EEF1G, COL1A2, ATP6AP1, ABRACL, MEGF10, COLEC10, HMGB1, FKBP1A, TPP1, SUMO2, RAB6B, PSMB6, YWHAH, EIF1AX, ARHGDIA, TSKU, SLC3A2, PSMB2, PGAM1, AKR1A1, HSPA4, LGMN, GOT1, FMOD, UBA1, HNRNPK
Column: mmc3.xlsx-ST2D-Gene_names

Genes (1654): SELENBP1, TARBP2, USP31, RAP2B, YOD1, FAR2, CNPPD1, NDUFS8, COL18A1, RMND5A, PLS3, ERP29, CCNE2, AGA, TRIM32, NIT1, IGFBP7, PPT2, TMEM132A, STAT5B, C2CD2, NFIB, NOMO3, CALR, EPSTI1, HSP90AA1, PRUNE2, PA2G4, S100A11, CCT7, LRATD2, ADPRHL1, SEC13, ZNF112, TSPYL1, NRIP1, GJC1, G6PD, CCSAP, RPS12, MARVELD2, IL31, PAFAH1B2, ZC3H4, AHCY, TENT5A, CYP4F11, RAB11A, PSMA6, CARHSP1, RIMKLB, IL32, GREM2, ZC3H12C, IL1R2, ERBB3, KDM4A, GABARAPL1, CTSD, NEB, LYRM9, HAVCR1, LBP, GGH, KXD1, GRN, ALCAM, ZBTB2, TXNRD1, GSS, MSRB1, PSAP, PPP1R15B, DGKB, KSR1, CBL, PPBP, TEP1, HHIPL2, ATF3, ZNF765, DELE1, CFH, NR4A1, HDGF, WDR45, IFIT1, TUBB, FGG, TLR6, ANKFY1, CENPA, SGPP2, A2M, ARRB1, TFIP11, ZNF548, C11orf71, IRF2BPL, DBI, CUL4B, TKT, TMEM9, IL1RAP, PCSK1N, STOM, EDEM2, PSMA7, TMSB4X, NAV2, ABCA10, SF3B5, BAAT, ETNK1, ZNF367, EZH1, NUP214, ZFP14, WDR1, CSRP1, HSD17B10, SLC31A2, NDUFA10, FANCB, KRT19, FAM234A, DPY30, ALG3, STEAP4, CDCP1, HOMER1, TFPI2, CSTPP1, PCSK9, TTC39A, CLSTN3, CACNA2D1, CHSY1, TBC1D14, INTS3, UBE2D1, MGAT4B, WTAP, GRSF1, ZNF275, COPS9, PYGM, DNAJC14, DNAJB12, OAZ2, ZFYVE1, ORC6, TMEM139, SARS2, TBCC, CALM2, RNH1, DCUN1D3, DUSP19, STMN1, ALDH1A2, FXYD2, TIAL1, VPS39, MAP1B, MPPE1, OLFML2A, EDC3, SLC1A2, STAT2, BTN2A2, ZNF395, TRAPPC6A, CSTB, MR1, TPI1, NOSIP, INSL4, EEF1A1, TMEM92, DSTN, LATS1, ETV5, CD320, RNASE4, CNBP, UBE2I, YWHAB, LTA4H, ZNF274, CCDC15, H2BC15, UBL3, CDA, RUBCN, CEACAM6, CAMK1D, ETFB, B4GALT3, FMOD, CCN2, PROSER2, DPP3, ATPAF2, MINDY1, FLNA, ZDHHC9, CCNA2, AGR2, JCHAIN, RLF, APRT, DDIT4L, ZNF140, LCN2, ATP6AP2, LAIR1, FKBP3, EIF3J, OR51E1, BSDC1, SIAH2, NETO2, PIP, ATMIN, STK26, CCL20, HIVEP2, GSTO1, LOX, ZBTB10, VCAN, LCOR, FBXO5, EEIG2, TECR, PFN1, KDM6A, ATG13, ENPP1, CKAP2, APOH, SERINC5, STON2, PDIA6, YWHAG, PHIP, RFXANK, P4HB, AHSA1, RBM15, CREB5, TIMM22, MALL, CFB, CEP135, ALDOA, BRIX1, NR5A2, MCF2, ZNF714, KLHL15, TIGD7, HERC5, REST, PROCR, CYCS, ANKRD40, NDUFB10, PPP2R1A, ZNF26, C5, PPP2CA, DHCR24, TFRC, KATNAL2, RFX3, DIPK2A, SERPINI1, B9D1, ANKRD34A, GOLGA8A, MARCKSL1, PHF20L1, NPC2, FKBP4, DPM3, UBAP2, COL12A1, UBASH3B, GTF2A1, TNNT1, DAGLA, ENO1, CPVL, PPARA, GSDMC, PPM1D, PPP1R1C, MTG1, SLC5A6, SYCP2, OR51E2, L3MBTL3, SOCS2, HSPA5, F10, VWDE, FZD7, ALDH3A1, FKBP15, PRDM5, TIPIN, CXCL3, TXNDC17, CREG1, CCL2, EIF4A1, TMED4, LARGE1, CFI, UBL7, CFAP44, MCCC1, HABP2, FABP6, HSBP1, LCLAT1, MAGED1, SLC25A19, KCTD12, GSTA1, RNF185, OMD, SERPINB7, TMBIM6, TRAF3IP2, ETV7, IFI35, FRY, LYST, CPEB4, TXN, MCM10, INO80D, FEM1A, TRIM4, PIK3AP1, MTPAP, TEX264, MEX3C, CBR1, PPP1R16B, TXNDC5, LAMTOR1, HSPA4, ANKRD33B, NADSYN1, RETSAT, C9orf85, KLHDC3, CDH11, LGMN, POLR3G, CASP2, AARS1, PLOD1, ACCS, PTGES3, ARHGEF6, ATF6B, ZNF266, ZBTB1, ATG14, SLC9A9, ASB7, IL15, TMSB10, MYG1, AGT, HNRNPH1, SMG8, RPL12, UHRF1, PLA1A, APEX1, CSNK1G3, GPX4, HES1, GALK1, TSKU, CABLES1, GDF15, ACTR1B, PPP1R14A, FGF12, SHMT1, ADCY10, MICU2, ATP5PF, PLK2, CAPNS1, FANCM, CCNDBP1, CHID1, ACTG1, PLAC8, CEP83, BRMS1, PGK1, COMMD4, THBS1, APOL2, MYC, CRYAB, GLO1, FTL, ID2, ARL6IP4, FAM133A, CYB5R1, FSTL1, TOR3A, HMOX2, DCTN1, CEACAM1, YWHAZ, PMM1, ADH5, MED17, MVP, ATP6V0A1, CDK16, NSFL1C, TOX3, SERPINB9, ATAD5, IQUB, SLCO4C1, ALDH18A1, CDR2, PPP2R3A, KLF10, PYROXD1, ACOX2, NUCLEOLIN, HSPA13, SKIL, GSTO2, ACLY, BLOC1S3, FBLN5, MMS22L, NAPA, PGBD1, RPL30, SERPINB8, KPNB1, GLA, MDH1, SHPRH, DNPEP, DUSP5, HGFAC, PIK3CA, FAM149A, LRRTM2, ZNF569, MAGI1, TMEM141, EGR2, ASL, ELAPOR2, MRPL55, ANO4, NR1D2, NT5DC3, SERPINA5, ANO3, H2AZ1, MAOA, IDH3G, SERPINA3, EXOSC8, IBA57, NHSL1, LETM2, APOB, CCDC198, RASEF, ACVR1C, ZNF606, ABCF3, MSN, ABCG1, MYRF, TEX15, ZNF780B, GKAP1, OR1F1, GLUL, SYNGR2, PSMG1, POLDIP3, C4BPA, TRUB2, CCN1, SYT16, LGALS2, SLC25A21, WARS2, TIMM9, DCBLD2, SLC1A1, HFE, COTL1, NFKB2, L3MBTL2, BTLA, PDXK, TM4SF20, NAV3, ZNF709, ZNF587, POLR3H, NRBP1, PLD1, CTSA, RPS9, AMDHD1, CRLF3, VTN, RSRP1, ANKRD7, FBXO46, SPIDR, GDI1, CLIC4, WRAP53, EYS, FAM114A1, RAB38, ELL2, RARRES1, PPA1, DEPTOR, DNM3, MCTP1, FBXO28, PPP1R3E, ZNF804A, ZIC5, SERPINB1, AOC3, DNHD1, C17orf100, CYP3A5, KAT2B, DPH2, RIMS2, HSPA8, UCP2, YWHAE, ITLN2, KRT8, RPL18, RSRC2, MAZ, DRG2, PIP4K2A, ITM2B, COL10A1, GSTP1, GCNT3, NICN1, TPM3, HAUS5, LXN, MST1, SLC25A11, RASSF3, ASB12, CD44, CARD8, PPP1CA, BAZ1A, TENT5C, PADI2, LMAN2, GALNT13, KLHDC7A, CLIC1, DCAF4L1, SCEL, CGA, ARRDC3, CDH13, FLNB, IGFBP2, PHPT1, ANO10, PSME1, ABCC2, NFKB1, PDGFRL, NID2, PCED1B, GXYLT1, NFKBIZ, H6PD, RPLP0, PRSS35, RAB30, POLE2, CYB5D2, CCN5, CDC42SE2, AKR1C2, ANKS4B, PCBP2, MAGOH, PPME1, CCNL2, A4GALT, ACTN1, SLC25A6, NUPR1, NARF, RPS3A, TMEM41B, PHLDA1, MAP7D3, ZNF773, PDCD5, TRPA1, AMD1, ZNF562, TMEM42, GPI, KPNA4, FANCC, EBF1, PRKCE, BET1L, FAM111B, KYNU, FBXW7, FTH1, B3GNT2, LYPLA2, MAN2B1, CENPE, FBXO6, CTDSP2, HLA-DMA, PXDN, NBR1, CYP4F12, GEM, RHOB, ACOX3, APOL1, MFAP5, SLC11A1, RHOC, COPA, TTLL6, OTUD3, R3HCC1, PRUNE1, ZNF350, IPO7, FBLN1, TRPT1, PSD3, GLDC, MORN4, NUCB1, OGFRL1, NBAS, ALLC, CYP17A1, MRPL43, ERLN, DOCK10, CFD, TM4SF5, XPO6, TGM2, POLR2L, NNMT, EEA1, STYK1, NCAPD2, BCO2, IGFBP4, CTSZ, ZNF674, SLC19A3, PAGE1, USP51, CRYL1, SLC25A24, INTS2, SQSTM1, STK39, ANKZF1, UTP3, ZNF552, SCG2, SLC27A2, SPRY2, TLR5, AEBP2, ZNF430, PLA2G4C, SYDE2, UQCR11, ARID2, ANXA6, MTF1, EEF1D, SYNGR1, NELFCD, SPAST, MASP1, RCAN1, OVGP1, UTP18, PIGU, ADM, TRIM35, KLHL2, PGAM1, RAB6B, PGD, EIF2S2, ABCB4, SFRP1, ZNF502, LSM12, HAUS3, ADAM9, TIPARP, PLIN2, DOCK5, DBF4, NCOA4, ZNF331, C8B, COL21A1, HMGB1, ZBTB21, KANK1, PDIA4, SCAMP5, TMEM222, NME1, NDRG1, FIP1L1, BSG, IGFBP6, SMCHD1, ACO1, AREG, AAR2, TMEM74, PHGDH, CDK8, TRPM6, MAPRE2, SSB, BIN2, FDPS, ARF6, PDK3, DDX56, COPG1, ARPC1B, HDAC6, SPRYD3, STAT3, SLC35H1, PTGES, TM9SF4, SCIN, KCNJ3, CRIM1, ZNF80, HARS1, THTPA, ZNF260, CCNJL, PMPCA, ADCY6, ACAD10, TOR1AIP2, LRPAP1, GPR108, PSME2, HSPG2, TMED1, AKR1A1, UNC13B, BMP2, ZNF217, EIF5A, PRDX1, HSPA1B, LRRC8B, ITPA, SELL, CDK6, JAG1, BANF1, BAZ2A, ZNF630, MIDEAS, ZNF420, SYNCRIP, CFL1, HEYL, APP, CDH17, CHD2, UBXN1, MRPL10, FXYD6, ACTA1, GMPR, CDH2, SPDYE2, EDEM3, TPM4, IL6ST, CAMTA2, ELMOD3, TTC12, COL11A1, SCMH1, ZNF121, SLC7A7, IKZF3, AKR1C1, FA2H, MICU3, PPIP5K1, S100A6, AMBP, FOS, SLF1, RAN, PGM1, FAM120B, FBXO44, EEF1B2, UXT, HMGCR, MDH2, ODC1, CLTC, NID1, AFAP1, SEC31B, HYCC2, PEX6, DPF2, EGR1, PGAP2, TK1, PDCD4, ZNF776, PDE1A, PDIA3, ZNF75A, MPI, ACAT1, PPIA, CTSC, GTF2IRD2B, TMEM150A, CDCA4, CALU, PIGG, ZNF234, PSMA1, STK36, ZNF805, LOC102723564, SEC16B, CSTA, ACSM3, LDHB, DPYSL2, PEPD, WDR6, ATP6AP1, NRSN2, KIF24, COX5B, GTF3C2, TPP1, PLCXD3, COQ2, ZNF639, B4GALT4, AP1S2, TNFRSF21, SSNA1, RPS6KA4, COXFA4, GGT1, IDH1, TUBB3, MIA2, PSMB1, ZNF77, HPS1, EPHB2, BARD1, YRDC, TIMM8A, NOTCH3, TG, BCKDHA, LITAF, GRAMD4, SAMD11, FCGBP, NR4A2, CDO1, PSMB2, CREBRF, CACNB2, UBN2, SERPINH1, PURB, CSF2RA, MPZL2, SAT2, MDM2, TSLIG3B, RBM24, KYAT1, VNN1, QTRT1, BTG3, SLC23A1, FN1, MKS1, ZFP36, SLC30A1, SPAG1, CP, MED12, INHBA, WEE1, OAT, DHX8, SVOPL, BICRAL, NKRF, PLA2G15, COL2A1, HNRNPA1, PER2, TPD52L1, NINJ1, CAMP, SOX4, ACO2, C1S, NDUFA3, PHACTR2, SPEN, ETF1, DONSON, DYNC1I2, ZNF585B, ANP32A, COPS7A, SESN3, RMI2, CCT3, MYL6, PKM, MAGED2, HPX, ADGRE1, BPHL, PTOV1, DZANK1, RAB29, GALNT1, SERPINE1, PRKCSH, ZNF34, CSRNP1, C3, CRK, IGFALS, UBE2L3, TUBA1B, ACAD8, H2AC6, CHRNA5, RTKN2, P2RX4, OLFML1, RGN, ZNF304, ENTPD5, RELL1, STC2, ANXA1, PPP1R15A, FASTKD4, ZNF550, MGAT4C, DNAJC5B, IGFBPL1, IFI30, DLGAP1, ZNF16, CHGB, JUNB, MMS19, CXCL1, KNG1, MYDGF, ZNF875, PSMA2, STK17B, ASAH1, SOD1, UBAC2, NPM1, OGN, RBM38, STEAP3, HEXA, MAPKAPK5, ZNF224, FABP5, CDK5RAP3, KLC4, EAF1, BDNF, TCN2, CACUL1, DGLUCY, FRMD8, FBXO48, GDI2, SMYD2, DUSP10, AAMP, CALCOCO1, PIGT, PNMA2, RAB5B, NR1H4, ZNF865, RPL19, PLXNA2, SIL1, TLR3, RPS27A, AKR1B1, RHOBTB3, DMAC2, PPP1R3C, LRRC58, ATL3, TNFRSF10D, GUCY2C, CLSPN, IER3, POLR2E, PTPRR, EPHA2, TUBB4B, EFNA1, SEC24C, PAFAH1B3, NUDT1, INTS6, C2orf69, USF3, UBE2NL, FKBP11, RNF19B, RRP36, ZNF525, DHRS1, TMEM63A, CA13, DGKE, IFT172, ANXA9, BCAT1, CEP85L, DR1, TMEM219, COQ9, BLTP2, HNRNPD, ABI3BP, ZNF184, ITGA1, TRIOBP, MRM3, DCAF8, ARNT, SERPINE2, VCL, TSC22D2, FOSB, RACK1, TCF4, RPP25L, TRAM2, SET, UCHL1, FBXO45, HNRNPA0, PRDX6, NQO1, GALT, CCNL1, ROMO1, LIPA, DEPP1, KLF4, ANXA8L1, PRR15, PARS2, ACTN4, CENPK, ARL13B, CCNT1, TLN1, CALCOCO2, SLC25A32, POLR3A, SUOX, TARS1, YBX1, SELENOP, USP1, MARK3, DNAJC3, KANSL3, AKR1D1, USH1C, ZNF223, EPC1, YWHAH, ECH1, PRSS23, CORO1C, HACD4, MRPL49, PFN2, PYGB, BIRC3, FBXO27, FAM81A, MXD1, DOK4, MTMR11, AKAP12, TRPC4AP, BCO1, GRPEL2, RPS28, LASP1, PRR15L, UGDH, PNP, CRISP3, ETV4, RPP25, NDUFB7, LPCAT3, CAPG, CSE1L, ERICH5, CDC14A, RTN4RL2, RFLNB, NAGLU, ANKMY1, EXOSC5, TUBA1A, RUVBL1, VPS11, NDRG2, RPS2, NR4A3, TCHH, NUMB, NRP1, SLC25A17, CMYA5, ISCU, PTGS2, SLC39A7, NKX3-1, TENT4B, FAM234B, TALDO1, YWHAQ, FNTB, ZNF32, CBX3, PIGO, NUDT8, DHCR7, SYCP3, GAPDH, KIAA0319L, LTBP4, UBA2, SCAND3, SMOC1, GANAB, EPHX1, HSPA2, MAP1LC3B, FBXL17, VIM, ING4, IL33, JUN, SMTN, DYRK1A, AKT1, RBBP6, POGLUT3, AIDA, OS9, ARHGDIA, ACP2, BCL6, HLF, PFKP, VCP, CRIP1, IL11, NDUFS6, TFAP2A, PSAT1, C6orf62, SUPT6H, GBA1, TMEM184A, IDNK, PITPNC1, GPNMB, ZNF462, NAP1L1, HSD17B6, PAICS, DDAH1, RABGGTA, RPLP2, FMO5, IGFBP1, AQP7, EFNA5, MYBL1, CASP1, DSCC1, SLC17A3, PPP1R14D, RASSF8, ERI3, EXTL3, ABHD16A, FAM53C, PALM2AKAP2, TNFRSF19, SNED1, NGRN, ZNF432, THOC5, MEGF8, DUSP1, LARS2, KMT2E, EPHA5, HPS4, DHPS, GSTCD, CLYBL, CARD6, NFKBIA, ANXA2, RASSF6, RAB3B, TAGLN2, DYNLL2, NFU1, URB2, PEBP1, CDH6, PCNA, NDUFAF1, ACADL, REL, LIX1L, SP4, AKR1C3, ARL2, SERF2, MYEF2, YIPF3, DUSP16, TBC1D19, TGFBI, TAF7L, RRM2, ETV6, RPL5, MAP4K5, SYTL5, EREG, NCAM1, ERI1, PARM1, TOPORS, MBOAT4, MYH9, ACE2, HCFC1R1, ZNF385B, LPCAT2, PSMB6, ADGRV1, PROX1, NME1-NME2, G6PC3, TUBB8, ITGB8, ARF1, PTBP1, ZNF585A, CXCL11, LRP2BP, CEP85, GABARAP, FAHD2A, COMP, USP5, CHML, ZNF551, SLC29A3, CD63, GALNT6, KRT20, QDPR, TYRO3, PSKH1, FGB, UGP2, TBC1D9, NDUFA11, USP42, CDV3, GIP, REV3L, FKBP2, AADAT, HBEGF, PDGFD, TPD52L2, LAMB2, EFEMP1, CUEDC2, KBTBD4, TNFAIP3, RNF182, MED27, BIN3, UNC93B1, ACTB, CEACAM7, MRPL15, ELF3, NDUFV1, ATP2B4, MLXIP, SMARCD2, NSRP1, SMIM29, TXNIP, LRRCC1, KLHL24, KRT4, STK32B, CXCL2, S100A4, NFIL3, HIVEP1, DCP2, PRMT1, MTMR1, CTC1, B4GALT6, BROX, GREM1, PLXNB2, GALNT12, DNMT3A, U2AF1L4, EXOSC6, YIPF4, FGA, XPO1, MB, FBXO32, GNAI1, CCBE1, H4C2, ELOB, GSR, RANBP1, RASGRP3, PTK2B, NME2, DIAPH3, C18orf54, ZMAT1, TMEM205, CLSTN1, STC1, TAT, SLC26A2, HINT1, AKR1B10, KLC1, ASS1, FST, HPRT1, CHODL, AKAP5, PRCP, ANKRD11, TMEM33, GALNT4, DDIT3, DUSP6, QTMAN, ZNF286A, MGAT4A, USP11, SLCO1B1, MUC16, GOT1, CHP1, ZNF594, KIDINS220, PLEKHM2, HNRNPA2B1, RBP4, AKR1C4, BCL10, HNRNPK, NUDT19, ACSL5, VAMP1, FASN, PMM2, EEF2, TRA2A, PAN3, LTF, CSTF2T, CFL2, GLMP, CHD1, EFEMP2, TTC39B, DNAAF2, SDHA, TMEM187, KLF6, RAB1B, CAPZA2, ZNF711, SNX10, APOC3, UNC13A, SCAMP2, LGALS1, ALDH1A1, TUBA4A, ADK, FHL1, FGFR4, ETV3, QSOX1, PCF11, MAPK10, RCN1, FERMT2, ILRUN, OAZ1, SH3BGRL3, PDE3B, BRCA2, MILR1, IQSEC1, ARMCX4, DAW1, NAA15, RCN2, SERPINB6, PLEK2, PRELID2, DNASE2, RPSA, SAMD8, SGK2, CEBPG, CMPK2, STIP1, AKAP17A, CST1, IGF2, CD68, SUMF2, UBE2D4, HLA-A, UBA1, ABHD6, DNAAF9, PRPS2, GPATCH3, SLPI, LDHA, DCLK1, CXCL5, TM6SF1, LOXL2, CANX, RALGAPA2, IFNGR2, DUSP4, ADAM10, ADAMTS9, HTRA1, SRRM2, IER2, GCM1, TTC39C, ANG, PRDX4, NECAB1, CD82, AGTRAP, CASP10, GPR19, MOV10, ABCD4, EEF1G, DDIAS, ATP8B4, VPS16, IFI16, ZNF605, PRRG3, CACYBP, GABRB2, ZNF845, CXCL8, CDK19, PPIB, SNIP1, TNIP1, DDX23, HMGCL, SAE1, KRT18, ESF1, PITX1, STARD13, GSTA2, TAX1BP1, CTNNAL1, DHX33, DNMBP, ADH1C, PHF8, TBCB, CAP1, GABRE, POR, MYORG, ALDOC, HAS2, IL20, ABCA8, BLVRB, C4A, EIF1AX, MTHFR, HEMK1, SULT1C2, KDM5D, ZNHIT6, ITM2C, SLC48A1, COL5A1, KIF20B, BCL2L1, BMAL2, PQBP1, DCAF11, AGO3, MLEC, GABARAPL2, GET3, CEP55, NDUFS7, CD55, PLD3, SIRT2, ARSJ, MIF, ZNF285, TIMM17B, CFAP91, BTN3A2, PNO1, NOCT, HSP90AB1, SOCS5, PARK7, NHP2, DNER, SLC37A4, KAT6A, COL6A3, SAMD4A, PTGR1, HSP90B1, MYADM, SCD, BASP1, PLCD3, HMOX1, SNAP25
Column: mmc3.xlsx-ST2E-indentifier

Paper: PMC12159498 (part 2 of 3)
